Source: Rummagene, which extracts columns of genes from supplementary tables. Genes are given as human symbols even where the study used another organism, and not in the table's order.

Genes (9): CCDC40 CCNO CFAP300 CFTR DNAAF1 DNAAF11 DNAAF4 DNAH11 DNAH5
Column: 13023_2025_3661_MOESM1_ESM.docx-6-WES_results

Genes (6): DNAH5 ODAD1 ODAD4 RSPH3 RSPH4A RSPH9
Column: 13023_2025_3661_MOESM1_ESM.docx-7-WES_results

Genes (6): CFTR DNAH1 DNAH11 DRC1 HYDIN RSPH4A
Column: 13023_2025_3661_MOESM1_ESM.docx-8-WES_results

Paper: PMC11934690
